Gene lists read by software from the paper's tables and supplementary files (Rummagene). Names were converted to human gene symbols, whatever the organism studied; row order is not kept.

Genes (7): C4B, CCHCR1, NCR3, HLA-C, C4A, MICA, HLA-B
Column: 12967_2022_3701_MOESM2_ESM.pdf-0-Gene_Symbol
Caption: tag SNPs were correlated with the expression of HLA-C, HLA-B, HLA-S, MICA, MICB, CCHCR1, HCG**2**  Additional file 2: Table S2. The correlation of SNPs with gene expression in certain tissues. Table S5. The prevalence of tag SNPs in Asian populations

Genes (9): CYP21A2, MICB, LY6G5B, FLOT1, HLA-C, RNF5, DDAH2, PPP1R18, NOTCH4
Column: 12967_2022_3701_MOESM2_ESM.pdf-2-CYP21A2

Genes (29): RNF182, RIMBP2, EYA4, SGCZ, AGER, C2, MICA, PLEKHG1, RNF5, DDX39B, GABBR1, PPT2, DHX9, DERA, CDH23, ITGA6, FREM1, TNXB, HLA-B, TENT5A, SKIC2, THSD4, CEP85L, NAALADL2, TRIM10, MICB, MUC22, HLA-C, GRIK2
Column: 12967_2022_3701_MOESM3_ESM.xlsx-Sheet1-Unnamed_19
Caption: of developing AS, there were 110 SNP pairs and 7 single SNPs (Additional file **3**)  Additional file 3: Table S3. Information on selected SNPs in the six different PRS models

Genes (9): GNL1, MUC22, GABBR1, AGER, HLA-A, BAG6, HLA-C, C2, MICA
Column: 12967_2022_3701_MOESM3_ESM.xlsx-Sheet1-Unnamed_29; 12967_2022_3701_MOESM3_ESM.xlsx-Sheet1-Unnamed_39
Caption: of developing AS, there were 110 SNP pairs and 7 single SNPs (Additional file **3**)  Additional file 3: Table S3. Information on selected SNPs in the six different PRS models

Paper: PMC9746141
